Gene lists read by software from the paper's tables and supplementary files (Rummagene). Names were converted to human gene symbols, whatever the organism studied; row order is not kept.

Genes (95): SEMA3F, TIMP1, FTH1, GCG, DCN, PROCR, FETUB, YBX1, IGFBP4, RNASE4, COL4A1, FLT1, GKN1, ARG1, LIFR, COL3A1, S100A9, POSTN, APOA1, TNC, IGF2R, SCT, PRCP, CAT, INHBA, QSOX1, ITGB3, GPX3, FN1, ANXA6, TIMP3, FABP3, BGN, PGK1, KRT13, C1QTNF1, IGFBP7, PLAU, THBS1, BAG6, ANXA1, CD47, CCL2, ISG15, ANXA4, CALR, AHNAK, B2M, MMP2, TFPI2, NAMPT, LAMA2, PFN1, AEBP1, SERPINB9, COL1A2, IGF2, PCYOX1, ANPEP, MSLN, ACTG1, CLIC1, TGFB2, ADA, ITGB1, COL6A1, AFP, HSPA5, CTSS, FABP5, PRKACA, APOE, TTR, LGALS1, LUM, CAPG, ANGPT2, SERPINE2, TFRC, LAMA1, SPARC, ANXA5, LTF, PNP, CTSD, S100A6, PKM, SERPINH1, COL1A1, SOD1, SERPINE1, CLU, CSF1, TFPI, ALB
Column: 42003_2021_2214_MOESM11_ESM.xlsx-Transcription_factors-Unnamed_1
Caption: expression of a total of 96 proteins from our placental secretome map (Supplementary Data **8**)  Supplementary Data 8

Genes (29): KNG1, AFP, AHSG, ALDOA, NPC2, FETUB, F13A1, FN1, ITM2B, GSTM2, QSOX1, GRN, GPX3, APOE, ACTG1, PPIA, TIMP2, PEBP1, IGFBP4, LUM, MIF, SRGN, APOA1, SERPINF1, S100A6, ISG15, LIFR, IGFBP2, ECM1
Column: 42003_2021_2214_MOESM6_ESM.xlsx-Sheet1-PROTEIN_NAME
Caption: the two methods presented above, to generate a more comprehensive placental secretome map (Fig. **3**)  Supplementary Data 3

Paper: PMC8187406
